Gene lists read by software from the paper's tables and supplementary files (Rummagene). Names were converted to human gene symbols, whatever the organism studied; row order is not kept.

Genes (7): IRS1 ZFP36 GOLM1 KLF5 ILK MYO6 NDRG2
Column: fgene-11-596826.nxml--Potential_target
Caption: best performance on PCa prediction and subtyping in our ROC validation. As summarized in **Table 3**  Functional mechanisms of hsa-miR-145-5p in PCa carcinogenesisNDRG2KLF5IRS1ZFP36GOLM1MYO6ILK

Paper: PMC7844321
